Source: Rummagene, which extracts columns of genes from supplementary tables. Genes are given as human symbols even where the study used another organism, and not in the table's order.

Genes (1258): ABAT ABCA12 ABCC4 ABCE1 ABCF1 ACAA1 ACAD11 ACAD8 ACAT2 ACIN1 ACO2 ACOT7 ACTA2 ACTR2 ACTR3 ACTR6 ACVRL1 ADA ADAM8 ADAP1 ADCYAP1 ADIPOR1 ADK ADRA2B ADSL AEBP2 AGFG2 AHI1 AIMP1 AIP AKT1 ALAS1 ALDH16A1 ALDH1A2 ALDH1A3 ALDH9A1 ALDOB ALG6 ALG8 ALG9 ALKBH6 AMT ANAPC5 ANGPTL3 ANGPTL5 ANKFY1 ANKLE1 ANKRD10 ANKRD12 ANP32B ANXA1 ANXA13 ANXA2 ANXA6 AP3M1 APEX1 API5 APOE APOH APOLD1 APRT AR ARF5 ARFGAP3 ARHGAP39 ARHGDIB ARHGEF7 ARIH1 ARL11 ARL13B ARMH3 ARNT ARPC5 ARRDC2 ASMTL ASNS ASPA ASPH ASPM ASPN ASTL ATAD1 ATP11C ATP2A2 ATP5F1A ATXN2L AXIN1 B2M B3GALNT2 B3GAT3 B4GALT1 B4GALT7 BACC1 BAG2 BAG3 BAIAP2L1 BBS2 BBS5 BCAN BCAP31 BCAT1 BCL2L13 BCL7A BCS1L BET1 BHMT BIRC2 BIRC5 BMAL2 BMERB1 BMP4 BMPER BOK BRAF BRD2 BRD9 C11orf58 C12orf43 C15orf61 C19orf12 C19orf53 C1orf21 C1orf50 C2orf76 C3orf70 C5orf34 C7orf25 C8orf33 C9orf72 C9orf85 CALCOCO2 CALR CALU CAMK4 CAPN1 CAPN14 CARHSP1 CARS1 CARTPT CASP6 CAV1 CAV2 CBFB CCDC12 CCDC25 CCDC80 CCNA2 CCNB1 CCNB2 CCNF CCNG1 CCT3 CCT7 CD164 CD200 CD99L2 CDC20 CDC23 CDC42BPB CDC50B CDH17 CDH2 CDH6 CDH7 CDIPT CDK2 CDK8 CDKL1 CDKN3 CDON CDV3 CENPK CENPM CENPN CEP112 CFL2 CHAF1B CHCHD2 CHGA CHRNA5 CHST11 CHTF18 CIAO2A CKAP4 CLDN19 CLDN3 CLDN4 CLDN8 CLIC4 CLMN CLN5 CLU CNDP1 CNDP2 CNKSR1 CNPY1 CNTFR CNTN1 COCH COL10A1 COL18A1 COL1A2 COL4A5 COL4A6 COPB1 COPB2 COPG2 COPS2 COPS5 COPZ1 COPZ2 CORO1A COX6A1 COX7C CPN1 CPOX CPSF2 CPSF3 CRABP1 CRABP2 CRELD2 CRHBP CRIM1 CRIP2 CRLF1 CRTAP CRYBB2 CSE1L CSTPP1 CTH CTHRC1 CTNNB1 CTNNBL1 CTSH CTXN2 CXADR CXCL12 CYB5A CYB5B CYBA CYBC1 CYFIP2 CYGB CYP2J2 CYP7B1 CYRIA CYYR1 DACH1 DACH2 DACT2 DAD1 DBR1 DCN DCTD DCUN1D5 DDC DDOST DDX18 DDX39B DDX56 DECR2 DEDD2 DENND4A DEPDC1 DERL1 DGAT2 DHCR7 DHFR DLG1 DLL3 DLX1 DLX2 DLX4 DLX5 DLX6 DNAJB11 DNAJC10 DNAJC21 DNASE1L3 DNMT1 DPH5 DPM1 DPP3 DPYSL4 DPYSL5 DRD3 DRG1 DTL DTWD1 DUT DYNLRB1 EAF2 ECI2 ECT2 EEF2K EFTUD2 EGFL6 EGLN3 EGR2 EHHADH EIF2B1 EIF2S2 EIF2S3 EIF3G EIF3M EIF4A1 EIF4E3 EIF4G2 EIF4G3 ELAVL1 ELF1 ELL ELMO1 ELMOD2 ELOVL5 ENO2 ENO3 ENTPD1 ENTPD2 EOMES EPHA7 EPHX1 EPN1 ERBB2 ERBB3 ERGIC3 ERH ESR1 EXOSC6 EXT1 EXT2 EYA2 F5 F7 FAABTP FABP7 FAF1 FAM110D FAM177A1 FAM241A FAM53B FANCA FANCC FANCD2 FANCF FANCL FANCM FASLG FBL FBLN1 FBLN2 FBXL3 FBXO32 FBXO5 FEZ1 FGD3 FGD4 FGF10 FGF2 FGF20 FGF3 FGFR1OP2 FGFR2 FGFR3 FGFR4 FICD FKBP11 FKBP1B FKBP7 FKBP9 FLI1 FN1 FOXC1 FOXD1 FOXD3 FOXL1 FRZB FTL FTMT FTO FURIN FZD2 G3BP1 G3BP2 GABARAPL1 GABARAPL2 GALC GALK1 GALNT14 GANAB GARNL3 GATM GCHFR GCLM GDPD1 GDPGP1 GEM GEN1 GET1 GFAP GFER GGH GHR GINS3 GIPC1 GJA1 GJB1 GJB3 GLA GLI2 GLI3 GLRX GLRX3 GLRX5 GMFB GMNN GNG3 GNPDA1 GOPC GOT2 GPD1 GPM6A GPR137 GPR143 GPRC6A GPSM2 GPT2 GRHL1 GRIP1 GRN GRPEL1 GRTP1 GSTP1 GTF2E2 GTF2H4 GTPBP1 GTPBP4 H1-10 H2AX HADHB HAGH HAPSTR1 HAS1 HAS2 HAT1 HBZ HDAC1 HDAC8 HDAC9 HDIP1 HEATR1 HECA HES1 HGD HHEX HIBCH HIKESHI HK1 HLA-E HM13 HMMR HNMT HNRNPK HOPX HOXA10 HOXA11 HOXA13 HOXA2 HOXA9 HOXB9 HOXC11 HOXC12 HOXC6 HOXC9 HOXD10 HOXD13 HPF1 HPN HPRT1 HPX HRH3 HS6ST1 HSD11B1L HSD11B2 HSD17B10 HSD17B12 HSD3B7 HSDL2 HSP90AB1 HSP90B1 HSPA14 HSPA4L HSPA5 HSPA9 HSPD1 HSPE1 HTATIP2 HYOU1 ID1 IDH1 IDH2 IFRD2 IFT20 IFT52 IFT57 IFT80 IKBKG IKZF1 IL10RB IL17RD IL36R IL7R ILF2 IMP4 IMPDH2 ING4 ING5 INHBA INSM1 IPO9 IRF2 IRX1 IRX3 IRX6 ISLR2 ITGA2B ITGA5 ITGB1 ITGB1BP2 ITGB4 ITGB5 ITK IVNS1ABP JAG1 JUN KDELR3 KIF11 KIF23 KIF7 KIFC1 KLF2 KLHL11 KLHL20 KLHL21 KLHL6 KPNA2 KPTN KRT18 KRT3 KTN1 KYAT3 LAMA1 LAMA5 LAMC1 LAPTM4B LATS1 LBR LCK LEF1 LEP LEPROTL1 LGALS1 LGALS3BP LHFPL6 LIMK2 LIN7B LMAN1 LMBRD2 LMNA LMNB1 LMNB2 LMO3 LNX1 LOXL3 LPIN1 LRATD2 LRPAP1 LRRC40 LRRN1 LSM4 LSM7 LTA4H LTO1 LYPLA1 MAF1 MAFF MAK MAL MAPK3 MAPK4 MAPK7 MASTL MAT1A MATN3 MATR3 MBTPS2 MC1R MC5R MCEE MCFD2 MCM2 MCM3 MCM4 MCM5 MCM7 MCTS1 MDK ME2 MECP2 MECR MED24 MEIG1 MELK MEMO1 MET METRN METRNL METTL26 MFSD2B MGAT4D MIEN1 MIF MITF MMP14 MMP2 MMP9 MMUT MORC4 MOS MPDU1 MPV17 MPZ MPZL3 MREG MRNIP MRPL14 MRPL17 MRPL35 MSH2 MSI1 MT-ND1 MT-ND2 MT-ND3 MT1F MTF1 MTHFD2 MTMR8 MTR MTX1 MUS81 MX2 MYC MYCBP2 MYCN MYDGF MYL7 MYO1G MYOF NAE1 NAIF1 NAPSA NASP NBR1 NCBP2 NCLN NCOR1 NDEL1 NDRG3 NDUFA10 NDUFB5 NDUFS4 NEDD4 NEDD8 NEK2 NEK8 NEU3 NFIL3 NGF NIP7 NKAIN4 NKX6-1 NMRK2 NNT NODAL NOG NONO NOTCH2 NPBWR1 NPFFR2 NQO1 NR1D1 NR1I2 NR4A3 NRARP NRP2 NSD2 NSFL1C NTF3 NTN1 NUCB2 NUDCD1 NUDCD2 NUDT1 NUDT15 NUDT21 NUDT5 NUP43 NUP50 NUTF2 NXPH1 OCLN ODAD4 OSBPL6 OSGEPL1 OTULIN OXSR1 P2RX4 P4HA2 PA2G4 PAFAH1B1 PAK1 PAK2 PAQR5 PARD6G PARP3 PAX6 PBK PCBD1 PCDH10 PCF11 PCNA PCOLCE2 PDCD4 PDCD5 PDCL3 PDE4DIP PDE6C PDE6H PDGFA PDIA4 PDLIM2 PDLIM4 PDP2 PDSS2 PELO PFN2 PGGHG PGGT1B PGLS PGM2 PGM3 PHB1 PHEX PHF2 PHF5A PHLDA3 PHPT1 PIGF PIGK PIK3CD PIM1 PITPNC1 PITRM1 PKLR PKN2 PLAA PLAAT4 PLAG1 PLBD2 PLCXD2 PLCXD3 PLEKHF1 PLEKHF2 PLEKHS1 PLIN4 PLK1 PLK4 PLLP PLOD2 PLP1 PLRG1 PLS1 PMM2 POFUT1 POFUT2 POFUT3 POLA2 POLB POLD1 POLD2 POLE2 POLM POLR1F POLR2C POLR2D POP5 POU4F1 PPCDC PPIB PPID PPIE PPIG PPIH PPP2CA PPP2R1B PPP2R2D PPT1 PRDM5 PRICKLE1 PRIM1 PRKCQ PRKCSH PRMT1 PRMT5 PRPF19 PRPF3 PRPF4 PRSS35 PSAP PSAT1 PSMA2 PSMA4 PSMA5 PSMA6 PSMB1 PSMB3 PSMB5 PSMB6 PSMB7 PSMC1 PSMC2 PSMC3 PSMC4 PSMC6 PSMD1 PSMD11 PSMD13 PSMD2 PSMD3 PSMD6 PSMD7 PSME3 PTGDS PTGER4 PTGES2 PTP4A1 PTPN12 PTPN6 PTPRN2 PTRH1 PUS1 PUS7L PVALB PYGO2 RAB13 RAB24 RAB26 RAB28 RAB2A RAB30 RAB40C RAB43 RAB5C RAB6B RABIF RACGAP1 RAD51 RAD52 RAD54L RAG2 RANBP1 RAP2B RARA RASL11B RASSF1 RBBP7 RBM5 RBP4 RBPJ RBX1 RCAN3 RCC1 RCN3 RCSD1 RDM1 REEP6 REN RER1 RFC3 RFC5 RFTN2 RGL1 RGMB RGS4 RHCG RHOF RHOG RIPK2 RIPPLY1 RIPPLY3 RMI1 RNASEH2A RNASEH2B RNF7 RNPEP RNPS1 ROBO1 ROBO3 RPA1 RPE65 RPIA RPL10A RPL4 RPL5 RPL7L1 RPLP2 RPP21 RRM1 RRM2 RRS1 RTF1 RTN1 RTN4 RTN4R RTRAF RUNX3 RUVBL1 RUVBL2 RYBP SAAL1 SAE1 SALL1 SAMM50 SAP18 SAP30BP SASH1 SASS6 SAXO6 SBF1 SCAMP2 SCARB1 SCARF1 SCCPDH SCN4B SCUBE2 SDAD1 SDF2 SDF2L1 SDHD SEC11A SEC13 SEC14L1 SEC22B SEC23A SEC61B SEH1L SELENON SELENOT SEMA3D SEPHS1 SERAC1 SERHL2 SERP1 SERPIND1 SERPINE2 SESN1 SETD7 SF3B1 SF3B3 SF3B4 SF3B5 SFPQ SFRP1 SFT2D2 SGCD SGK1 SGTA SGTB SH3BP4 SH3GL1 SH3GL2 SHCBP1 SHH SHMT1 SHQ1 SKI SLC16A9 SLC1A4 SLC25A12 SLC25A18 SLC25A21 SLC25A27 SLC25A28 SLC25A5 SLC27A2 SLC31A1 SLC33A1 SLC35B4 SLC35E1 SLC35E3 SLC38A8 SLC39A13 SLC39A4 SLC39A7 SLC44A4 SLC45A3 SLC5A8 SLC60A2 SLC6A7 SLC7A3 SLC9A8 SLCO2A1 SLIT1 SLIT2 SMAD1 SMAD3 SMAD5 SMARCA2 SMARCA5 SMARCD1 SMARCE1 SMC2 SMC4 SMO SMPD4 SMPX SMS SMTNL2 SMYD1 SNAI1 SNAP25 SND1 SNN SNRPA SNRPB2 SNRPC SNRPD1 SNRPD3 SNX12 SOX1 SOX10 SOX11 SOX14 SOX2 SOX4 SOX7 SP2 SP6 SP7 SP9 SPAG6 SPARC SPATA2 SPCS2 SPDL1 SPEF1 SPINK2 SPON1 SPOP SPPL2A SPPL2B SPRY2 SPRY4 SQSTM1 SRBD1 SRD5A1 SRD5A3 SRI SRP19 SRP9 SRPK1 SRRM1 SSB SSR1 SSR2 SSR3 SSR4 SSRP1 STARD3NL STAT3 STC1 STIL STK39 STX8 STXBP2 STXBP6 SUCLA2 SULF1 SULT1A1 SURF4 SYK SYNCRIP SYP SYT4 SYTL2 TACC3 TAF3 TAF6 TAL1 TAOK1 TAP2 TARDBP TAX1BP3 TBCA TBK1 TBL2 TBX18 TBX2 TCEA1 TCIM TERF2 TES TFAP2E TFG TGFBI TGFBR2 TGIF1 THAP3 THAP6 THBS1 THBS3 THOC3 THOC6 THOP1 THRB THYN1 TIMCC TIMM44 TIMM50 TIMM9 TIMP2 TJP2 TJP3 TK1 TM6SF2 TM9SF1 TM9SF3 TMBIM4 TMCO1 TMED3 TMED5 TMEM238 TMEM33 TMEM39B TMEM45B TMEM59L TMUB2 TNC TNFAIP6 TNFRSF14 TNIK TNIP1 TNNT3 TOMM22 TOMM40 TOP1 TOP2A TOR2A TP63 TPI1 TPST1 TRABD TRAIP TRAM2 TRAPPC1 TRAPPC6B TRH TRIM35 TRIP13 TRMT9B TRPV6 TSC1 TSC22D1 TSPAN12 TSPAN18 TSPAN6 TSPAN7 TTC4 TTC5 TTK TTLL1 TUBA3E TUBA4A TUBA8 TUBB TUBB4B TUBE1 TUBGCP2 TWIST2 TXNDC17 TXNDC5 TYMS UBA1 UBA5 UBE2G2 UBE2V2 UBL4A UBLCP1 UBTD2 UCK2 UGCG UGDH UHRF1 UNC119B UNK UPF3B USP14 USP5 VAMP2 VAMP7 VAMP8 VEGFD VIM VPS13A VPS52 VSIR VWA5A WARS1 WBP2 WDFY2 WDR12 WDR18 WDR36 WDR41 WDR5 WDR75 WDR83OS WEE1 WIF1 WIPI1 WNT11 WNT16 WNT5B WSB1 XKR5 XKRX XRCC4 XRCC5 XRCC6 XRN2 YAF2 YEATS4 YPEL4 YWHAH ZC3H15 ZC3HC1 ZIC2 ZIC3 ZIC5 ZMAT2 ZMPSTE24 ZMYND11 ZMYND19 ZNF423 ZNF488 ZNF706 ZNF91 ZP3
Column: oncotarget-07-12102-s004.xlsx-REGENARATION-CORRESPONDING_HUMAN_GENES
Caption: corresponding human orthologous genes using biodbnet conversion tools. These genes are listed in the **Supplemental Table 4**

Genes (224): ABCF1 ABHD4 ACAT2 ADO ALDH1A3 ALDH8A1 ANKLE1 APEX1 ARF5 ASNS ATAD1 ATF3 ATP1A1 BIRC5 C19orf12 C1QTNF4 CALCOCO2 CAMK4 CARHSP1 CASP3 CCNB2 CCNF CD200 CDC20 CDK2 CENPN CFAP20DC CHAF1B CHCHD2 CIAPIN1 CLDN3 CNTFR CRELD2 CTH CXCR4 CYB5B CYP26B1 CYP51A1 DCTD DDC DDOST DDX18 DDX56 DEDD2 DEPDC1 DHCR7 DHFR DNAJC21 DNMT1 DSG2 DTL ECT2 EGLN3 EIF4A1 ELOVL6 ENDOD1 EPHX1 F5 FANCL FDPS FECH FOXA2 FTMT FZD10 GCLC GCLM GDPGP1 GEM GLRX GOPC GOT2 GRN GRTP1 GSTP1 H2AX HEATR5A HEY1 HIF1AN HK1 HLA-DMB HMGCS1 HMMR HOXA13 HSD17B10 HSD17B12 HSPA9 HSPB1 HTATIP2 IL1B IRGM ITGB1BP2 JAG1 KIF23 KPNA2 KYAT3 LECT2 MAFF MAL MCFD2 MCM3 MCM4 MCM5 MCRS1 MELK MORC4 MSH2 MT1F MTHFD2 MTX1 NDUFA10 NEK2 NELL2 NEUROD4 NFIL3 NR1D1 NR4A3 NRARP NRG1 NSFL1C PBK PCNA PDP2 PELO PGD PGM2 PGM3 PHB1 PIK3CD PITPNB PLEKHF2 PLEKHS1 PLK1 PMM2 POLA2 POLD1 POLE2 POLR1F POU4F1 PPIG PPIH PRDX6 PRIM1 PSMA2 PSMA6 PSMB1 PSMB5 PSMB6 PSMB7 PSMC1 PSMC2 PSMC3 PSMC4 PSMC6 PSMD11 PSMD13 PSMD2 PSMD6 PSMD7 PSME3 PTRH1 RAD51 RCC1 RDH12 RDM1 REEP6 RNASEH2A RRM2 RRS1 RUVBL1 S100A1 SAE1 SAMM50 SASS6 SAXO6 SESN2 SGK1 SGMS2 SH3GL2 SLC16A3 SLC25A14 SLC33A1 SLC35E1 SLC44A4 SLC7A2 SMC2 SNRPB2 SOX1 SOX9 SPRY2 SQSTM1 SSB STAT3 SYK SYT4 TFRC THOC6 TIMCC TIMM50 TK1 TMCO1 TMEM41B TMOD4 TNIK TOMM22 TOMM34 TOMM40 TOR2A TRABD TRAIP TRIM35 TRIP13 TTK TXNL1 TYMS UBA1 UGCG UHRF1 USP14 WARS1 WEE1 YPEL4 ZMPSTE24 ZNF91 ZP3
Column: oncotarget-07-12102-s004.xlsx-HYPOXIA-CORRESPONDING_HUMAN_GENES
Caption: corresponding human orthologous genes using biodbnet conversion tools. These genes are listed in the **Supplemental Table 4**

Genes (17): CLDN9 DLL3 GRTP1 HAS2 HOPX KRT3 LHX6 MDK NEUROG1 NRG1 POP5 PSMB11 ROBO3 SLC16A3 SLC16A9 SMTNL2 ST3GAL1
Column: oncotarget-07-12102-s004.xlsx-HYPOXIC_REGENERATES-CORRESPONDING_HUMAN_GENES
Caption: corresponding human orthologous genes using biodbnet conversion tools. These genes are listed in the **Supplemental Table 4**

Paper: PMC4914272
